Paper: PMC13232484
Gene lists read by software from the paper's tables and supplementary files (Rummagene). Names were converted to human gene symbols, whatever the organism studied; row order is not kept.

Column: jciinsight-11-196665-s296.xlsx-C4-2B_OLA_rep-Supplementary_Table_S4_C42B_gene_list_7days_2fold_adjP0_05
Genes (437): PLA2G2A, LIMD2, BDKRB2, CMKLR2, AGPAT2, STOX1, FBLN7, ERN1, GTPBP2, CA1, ESYT1, CEMIP, HRK, FOXN4, ARHGAP9, HYPK, MYADML2, HSD17B3, DHRS3, ATF3, DAPK1, COL16A1, FCN2, DNAJB9, LRRN1, SGSM1, B3GNT7, STAC3, GSDMD, PSAT1, GPR27, CLCN4, SPATA17, EIF4EBP1, PIPOX, MME, UNC13D, DDC, PITPNM3, B4GALNT1, SLC16A8, KLHDC7B, FBXO15, FZD2, ESRP1, LUZP2, BMERB1, SLC4A5, ITGA2, NBPF1, EMILIN1, BEST1, LRRC8D, DCST1, CD55, CNTNAP1, GDPD1, NOD1, SLITRK6, SLC6A9, TECTA, N4BP2L1, CALCA, EGFL7, NME5, CGNL1, ASNS, LCN2, ISL2, ZNF385C, KIF5A, PAM, CEBPB, CXCL12, PHGR1, CEBPG, FANK1, PDE2A, BHMT, EFCAB6, KNDC1, ACKR3, HAX1, BCAT1, VPS37D, DNAAF1, CAMK2N1, CALCB, SPMIP4, BEX2, RGS7BP, ZNF449, SV2B, TGM3, TCEAL7, FFAR2, BHMT2, PLEKHH2, PTPN13, HFE, CAPN3, MTHFD1L, FAAH2, OSBPL6, SEL1L3, CAPN5, ITGA6, PRKN, SYT1, TWF2, CNTN2, EGF, KCNQ1, DNASE2, LRRC46, KCND3, CLGN, C19orf73, FAM110C, CARS1, PTPDC1, CPLX3, TES, PRDM16, PPM1M, KCNAB1, LRRC31, SLC38A2, PRX, SCN1B, MIA2, SYCP2L, FAM167A, C5, RASIP1, DCST2, EXD1, MMP16, TRIM7, CT45A10, ACP2, RASD2, RET, CDNF, STEAP2, CCPG1, FGF21, PGM3, PRTFDC1, IL2RB, SESN2, SLC9D1, TTC29, SLC38A1, CDC42EP1, HIVEP1, TFF3, CIMAP1B, SEC24D, FCGRT, CLDN8, XBP1, ARHGAP23, SVIL, SLC6A20, ERO1B, SNAP25, ATXN1, SGPP1, VWF, ZMAT1, TGM2, ADGRG6, MAL2, SERPINA3, RTN3, MYO1H, JDP2, ARK2C, CCDC116, CHAC1, KCNK6, AARS1, C19orf38, DNAJC10, ENTPD5, KLHL3, DMGDH, CCDC163, TLCD4, RGMB, TMIE, MAB21L4, NLGN1, RHEBL1, CCDC62, CFAP53, XPOT, KCNG1, FRAS1, SLC4A10, ENTPD3, SLC43A1, LGALS4, FUT3, SYP, S100P, SLC7A5, RAB39B, IZUMO1, ERICH2, NUPR1, PER2, TACC2, FOXQ1, LOXL2, HES6, MTUS2, EFCC1, RCN1, SYNE3, LRIG1, PABPC1L, ATF6, CCDC30, DZANK1, WNT5A, SMOX, PRSS3, RALGPS1, VLDLR, LRRC37A3, ANK2, ADIRF, YARS1, GPT2, CFAP69, SPEF2, STEAP1B, ABHD2, NIBAN1, FIBIN, CLDN7, PBX1, LTBP2, UGT2B17, NXPH4, LMO4, VEGFA, ADRA1A, RPS6KA2, PMAIP1, MOCOS, F7, NFATC2, LRRC23, INHBE, VSTM2L, SEMA3B, OR51E1, MCFD2, HSPA13, PLIN4, TMEM267, ALPK1, COLEC12, PHGDH, GSTO2, RBCK1, SLPI, GPX8, GDF15, C20orf204, AKAP5, IARS1, ARHGEF2, ULBP1, LAMP3, PRSS2, BMP7, FUT1, FOLH1, SLITRK3, C1S, CRHR2, SYNGR3, EGFL8, FYN, CCER2, MARK1, PRSS22, ODAD4, B4GALT1, LARP6, SCN8A, ASAP3, C17orf107, PRSS1, SPACA9, MAP1B, PLAC1, SHMT2, PRUNE2, SLC31A1, RNASE4, CCR2, TTC9, P3H3, GSTA1, COCH, GABRA3, CTH, SYT17, TUBE1, RNF187, PIERCE2, LONRF2, ADM5, CA11, SELENOS, ARHGEF38, TMED10, TMEM154, HERPUD1, GALNT7, DNAH7, DHRS13, AGT, TSPOAP1, ITIH4, WDR93, ARHGAP26, NCAM2, APOL6, CELF6, SERPINI1, ERFE, ALDH2, FCRLA, GSTA4, CCDC40, ZNF419, NRXN2, AK8, DDIT4, MERTK, EFHC1, DNHD1, POU6F1, PARP8, DYNLT2B, TMPRSS4, FZD7, TRIB3, EIF1, GPR146, PLIN1, ENTPD8, FLRT1, GABBR1, TTC39B, UNC5A, CAPN12, RGS2, RIPOR3, MTHFD2, LPO, CYP46A1, PLD1, ZPLD1, APBB2, ASS1, FER1L6, ATP2C2, DDIT3, CAMK2A, LEPR, SRMS, ACAD11, HEG1, RHBDD1, SH3KBP1, TSC22D3, SEL1L, RNF152, NCOA7, FURIN, SHC4, MST1, TLCD2, SLC1A5, SLC7A11, DNAH10, CILP, GRB10, ISG20, B3GALT4, FICD, WARS1, PSPH, CCDC146, SLC3A2, CRAT, CHMP4C, SCD, SLC2A10, MUS81, LMAN1L, ITGA5, MIOX, MOV10L1, PKD1, PCK2, FKBP11, MUC1, ADM2, SLC7A1, TMEM8B, SLC1A4, FRMPD3, POU5F1B, PLA2G5, CLIC4, ZP1, NAALADL2, NUCB2, COXFA4L2, RTN4R, LOXL1, ATF4, STC2, CSTA, LAPTM5, PTHLH, ALDH1L2, SLC9A1, MNX1

Column: jciinsight-11-196665-s296.xlsx-C4-2B_VIC_rep-Supplementary_Table_S4_C42B_gene_list_7days_2fold_adjP0_05
Genes (382): ARHGAP26, ZMAT1, PRDM16, LONRF2, BEX2, FOXQ1, CCDC154, SLC6A20, SVIL, PCK2, ADGRF4, ODAD4, KLHL3, ATXN1, GRPEL2, POPDC1, PRSS1, SLC1A5, TIPE2, PDE8B, C5, GDPD1, RGS7BP, AGXT, CAPN5, NRTN, CD55, NEBL, LRRC8D, GPT2, PMAIP1, FBXO15, HOXC4, AARS1, FSIP1, ARK2C, SESN2, MTHFD1L, TTC36, KNDC1, DNASE2, PDE2A, PLA2G5, CLGN, F7, ITGA6, LCN2, LCN12, RHBDD1, TRPV6, FRAS1, TTLL1, FAAH2, PRSS22, LPO, C1QTNF1, SHC4, RALGPS1, FBXO32, ASAP3, TTC29, LTBP2, C17orf107, BHMT, TLCD4, ARHGEF2, CCDC30, SLC2A10, DCST2, ASS1, BEST4, GSTO2, SYCP2L, CRAT, PITPNM3, SLC16A8, DNAJC10, CEBPB, IFRD1, C2orf92, ISL2, SLC38A2, ISG20, IARS1, FZD2, TFF3, CXCL12, BDKRB2, AMT, RTN4R, FCGRT, ADM2, PLIN4, ALDH1L2, VSTM2L, RAB39B, SLC9D1, COXFA4L2, TMEM154, KRTAP5-1, COL6A2, S100P, CFAP69, OR51E1, UPP1, NKPD1, PABPC1L, FAM167A, TGM2, SPEF2, DOK1, B3GNT7, GRAMD1B, XBP1, DIPK2B, CRHR2, MYH7B, IGSF21, MTHFD2, TES, LAMB2, FAM228B, WNT5A, SCART1, MOCOS, MAP1B, PEBP4, SPATC1, FUT3, FFAR2, PER2, ULBP1, NLGN1, NUCB2, GSDMB, PCDHGA2, FYN, FIBIN, HOXB9, SLC25A36, MMP14, RNF152, PLCH2, RNF144B, RNF187, CDC42EP1, PTHLH, NTN5, MUC1, FER1L6, C22orf23, MYADML2, ANO9, IL2RB, ANK2, DNAJB9, NCOA7, MTUS2, STC2, ADGRG6, VLDLR, RINL, SLC7A1, CALCA, CNTNAP1, NOXA1, CARD9, BCL11B, UGT2B17, CBS, ABTB1, ARHGAP9, CAPS, POU5F1B, ESRP1, ERN1, SERPINA3, JDP2, PCDHGB7, MIA2, CMKLR2, BMP7, OSBPL6, CCDC191, WEE2, CAPN12, ACKR3, BCAT1, UNC13D, SLC31A1, CDH4, NUPR1, PPIL6, DNAAF1, ZNF711, COL16A1, NFATC4, CTH, PELI2, RHEBL1, STEAP2, LRRN1, TLCD2, PRSS2, GCNA, FURIN, PSD, ZNF487, TMEM267, HERPUD1, CNTN2, ZNF629, ATP2C2, ERFE, GPX8, MST1, ZNF449, SIAH1, NIBAN1, LIMD2, PLA2G2A, PSAT1, ZNF334, ASNS, ARHGEF25, MMP16, TSPOAP1, PRSS3, GABBR1, GTPBP2, ZNF674, DDIT3, BEST1, CALML6, ITGA5, HOXB3, SEMA3B, ZNF419, LGR6, VPS37D, HEG1, N4BP2L1, CHAC1, TRIM17, EFCC1, PPM1M, MYLK4, DNAH10, VMAC, TMEM91, TTC39B, PLAC1, STAC3, HRK, FRMD3, SLITRK6, FOXN4, CCDC116, APOL6, PHGDH, KCNG1, MUS81, CGNL1, LRP1, DNAH7, POU2F2, SPRED3, STEAP1B, PIK3R6, SLC1A4, LRRC31, CA1, ZNF442, KCNAB1, FUT1, SEMA6B, FGF21, GDF15, RBCK1, HSD17B14, CATSPERG, ARHGAP23, GLDC, BMERB1, SLC6A9, AKAP5, SYNE3, TWF2, ABLIM3, ZMYND12, CSTA, AMIGO2, SYTL1, TMEM8B, DHRS3, ATF3, SHMT2, ENTPD3, KLHDC7B, DCST1, SCN1B, LARP6, DMGDH, LMO4, CIMAP1B, CEMIP, LAMP3, CPT1C, SLC7A11, ESYT1, KCNK6, PCDHGA6, RASIP1, TUBE1, NICN1, SEL1L3, CEBPG, EMILIN1, ERO1B, CELF6, MCFD2, ACAD11, C20orf204, TRIB3, CARS1, SLC3A2, RPS6KA2, PKD1, GSTA1, CALCB, VEGFA, SLC4A10, MARK1, MYT1, ATF4, MOV10L1, EFHC1, PRKN, SLC4A5, EFCAB6, ITIH4, SV2B, LGALS4, ATF6, BHMT2, SMOX, ZPLD1, CCDC40, CLIC4, INHBE, CCPG1, DYNLT2B, TSC22D3, PDGFA, ALDH2, DENND6B, PCSK4, DDIT4, C4orf36, DAPK1, LUZP2, TMIE, FBLN7, TGM3, PLEKHH2, NBPF1, HSPA13, ARHGEF38, YARS1, STPG3, FLRT1, ERICH2, SLC7A5, RCN1, PCDHB15, CYP46A1, LMAN1L, MAJIN, MERTK, CPLX3, PSPH, DNM1

Column: jciinsight-11-196665-s296.xlsx-C4-2B_COMBO_rep-Unnamed_0
Genes (499): BEST1, FOXQ1, CLIC4, CLDN2, PRSS1, PRRT1, WARS1, NKAIN3, FRMPD3, CAMK2A, HFE, PTPRCAP, BLTP3A, ARHGAP23, SEMA6B, NXPH4, EGF, ALOXE3, TRIB3, PCDHGB2, DNHD1, UGT2B17, SLC45A2, MAL2, CCDC146, RCN1, CXCL12, PRUNE2, FUT3, S100P, CLEC18B, PLTP, SLC16A8, CCDC116, ATXN1, CLCN4, MAGIX, RWDD2A, SCGB2B2, ARPIN, TNFRSF18, CCPG1, LUZP2, ERFE, PLIN4, SGPP1, ASPH, MYO1H, RRM2, BHMT2, ZNF385C, SERPINA3, MMP16, MME, FRMD4B, TUBE1, STEAP2, LMO4, SLC10A5, EFCC1, GALC, CNTN2, FBXO15, NCOA7, ZMYND10, SLC9D1, FER1L6, TES, ZNRF2, AMIGO2, ULBP1, SPTBN4, KLHDC7B, SERPINI1, CEBPB, PRX, CAMK2N1, HINT2, ANKRD65, ITIH4, PHGDH, LNP1, TMEM267, ACTL10, MIA2, CSTA, PSPH, PTHLH, GFI1, ZBTB20, RGS3, RNF43, INSIG1, MT2A, ADGRG6, KIAA0825, NCAM2, RASIP1, ALPK1, ADM5, SLC1A4, SEL1L, CAPN5, ZBTB38, EMILIN1, CARS1, FAM167A, VWF, VLDLR, PPM1M, FOXN4, BMP7, MNX1, ARHGAP9, MTHFD1L, ARHGEF25, GPR27, ASAP3, SNAP25, FYN, DNAAF11, COL16A1, AKAP5, ENTPD3, MGAT4A, RTN4R, DDIT4, CEBPG, MUS81, TCP11L1, FANK1, UNC5CL, PTPN13, ATP2C2, PLD1, HYPK, PCCA, LRRC37A3, GALNT4, TBATA, KCNG1, ABHD2, GDPD1, MCFD2, DNAJB9, SPEF2, RHBDD1, KCNAB1, XPOT, ERN1, MAB21L4, C5, CRACR2A, CDC42EP1, THBS4, HDAC4, RAB39B, ESRP1, MYDGF, FUT1, FURIN, CLDN8, SREBF2, DDC, GFPT2, AMH, ADGRV1, LPO, PKD1, ERICH2, GIPC3, KASH5, NUPR1, NOD1, CFAP69, DYNLT2B, SLC18B1, FZD2, FKBP11, CRAT, TTC39B, MTUS2, RPS6KA2, COCH, HOXA3, NBPF1, ERO1B, SULT2B1, BCAT1, GSTO2, SLC1A5, FRAS1, MARK1, ADM2, SPEF1, CAMKK2, FICD, GRB10, PLEKHG2, SHC4, MOV10L1, SLC43A1, LRRN1, IZUMO1, CHAC1, PCDHGA4, COXFA4L2, CCDC40, GABRA3, ARHGEF38, IL1R1, CPD, PER2, TJP1, CDON, GALNT7, CD55, CALCB, PHGR1, ANK2, EXOSC8, UCN2, DAPK1, SPATA17, SLCO2A1, BEND4, TNFRSF8, ARHGEF2, BHMT, ENTPD8, PTPDC1, ATP8B3, HSPA13, DHRS13, STOX1, LTBP2, ENPP3, OR51E1, COL7A1, TMEM8B, NEURL1, SLC38A1, MOCOS, C1QTNF1, CGNL1, B4GALNT1, ISL2, CFAP53, EIF4EBP1, KCND3, ST3GAL4, C1orf115, CCDC163, OSBPL6, NUCB2, LBR, ALDH1L2, RNF187, PLIN1, PLA2G5, EFHC1, CATSPERZ, SVIL, SLC40A1, PITPNM3, RGMB, SOWAHB, PDZRN4, FCGRT, SLC4A10, AGXT, IARS1, IL2RB, TTC29, MCUB, SLC6A20, ABLIM3, TLR5, FRMPD1, PRSS22, TMEM154, SLC2A10, MTHFD2, KNDC1, LAMP3, AK8, SLC22A3, SCN8A, DLL4, PMAIP1, TLCD3B, TMPRSS4, SPMIP4, MATCAP2, CRHR2, NCOA1, AGT, ELOVL6, INHBE, SYP, SLC38A2, SCN1B, LRRC46, SV2B, POPDC1, LGALS4, MIA3, ANTXR1, PRSS3, GRPEL2, HOXC4, XBP1, ANO6, CMKLR2, SLC3A2, NAALADL2, GPX8, MDH1B, ERGIC1, PGM3, REPS2, UTRN, LARP6, CTH, RALGPS1, ODAD4, WNT5A, CA11, GPT2, KLHL42, P3H3, CLGN, KCNK6, SLITRK3, PBX1, GABRD, ACAD11, RASD2, ACSL1, STPG3, FBLN7, TMED10, SLITRK6, ASNS, ATP2A1, C2orf72, CREB3L2, PSAT1, SEL1L3, EFEMP2, SESN2, NIBAN1, SEC24D, BEX2, DNAH7, PARP6, FOLH1, VEPH1, ACP2, FIBIN, ENTPD5, EIF1, MYLK, RNF152, STEAP1B, FAAH2, MAP1B, DDIT3, INSM1, BDKRB2, SLC4A5, SYNE3, RTN3, CPLX3, ZP1, STC2, LRRC31, PCK2, LRRC8D, CARD9, LCN2, RGS2, LAMB2, KLF4, AGER, SPACA9, SLC6A12, CYP46A1, RAD51B, NFATC4, LIMD2, TIPE1, TLCD4, C20orf204, ZBED3, HERPUD1, AARS1, CEMIP, CALCA, ITGA6, FA2H, RGS7BP, VEGFA, PABPC1L, SRMS, PROSER2, ESYT1, HYDIN, PRKN, TANC1, VPS37D, TLCD2, DNAJC10, RFFL, SYT17, PLEKHH2, ATF4, ITGA2, CCR6, LONRF2, ITGA5, ZPLD1, BTN2A2, PCOLCE, DNAH10, LMAN1L, TGM2, COLGALT2, SLC7A1, ANG, MUC1, C17orf107, MC1R, GSDMB, ASS1, FFAR2, FAM110C, TGM3, ALDH2, FGF21, HES6, PRSS2, JDP2, HEG1, MERTK, TSPOAP1, SLC31A1, DENND1B, RET, TSC22D3, SIDT1, SHMT2, TFF3, PRTFDC1, HAX1, SLPI, PDE2A, LRIG1, HIVEP1, GTPBP2, MIOX, SCD, CELF6, DNASE2, ZNF487, YARS1, CPT1C, GCNT1, PRDM16, SLC39A14, COLEC12, STAC3, CAPN12, ADIRF, CA1, NLGN1, F7, POU5F1B, POU6F1, PTPRJ, TMEM61, SLC7A5, SLC6A9, SLC7A11, UNC5A, PPP4R4, TSPAN1, KAZALD1, GDF15, WEE2, DMGDH, CYTH3, SLC9A1, SLC16A14, KLHL3, PLAC1, ATF6, RHEBL1, ACKR3
